Gene lists read by software from the paper's tables and supplementary files (Rummagene). Names were converted to human gene symbols, whatever the organism studied; row order is not kept.

Genes (49): SGK1, CMPK2, SLC39A8, NABP1, MGP, IFI30, CFI, MX1, TEX29, IL1R1, PPL, CLDN23, TNFSF13B, NFIB, NFE2, TNC, FOXD3, C3, IGFLR1, IFITM1, PCBP3, RARRES1, BCL3, GGT5, BATF3, ATF3, APOL2, FAM167B, BCL2L14, ANGPTL4, STEAP1, GUCY1A1, WNT11, SOD2, SOCS3, SAA1, ICAM1, NIPAL4, GALNT15, SBNO2, RET, RIPOR3, HRH1, SCUBE2, BST2, SNED1, SECTM1, CPXM1, PLAAT4
Column: oncotarget-08-1304-s002.xlsx-Feuil1-Unnamed_0; oncotarget-08-1304-s003.xlsx-Feuil1-Unnamed_0; oncotarget-08-1304-s006.xlsx-Feuil1-Unnamed_0; oncotarget-08-1304-s005.xlsx-Feuil1-Unnamed_0; oncotarget-08-1304-s004.xlsx-Feuil1-Unnamed_0
Caption: ECM remodeling, cytoskeleton organization, cell contractility, metabolism and transcription (Figure 1E in red and **Supplementary Table S1A**)

Paper: PMC5352056
